Source: Rummagene, which extracts columns of genes from supplementary tables. Genes are given as human symbols even where the study used another organism, and not in the table's order.

Genes (18): ACHE, ADAM30, BRD4, CD4, CLEC2L, DKK3, IL1R1, LCORL, NCAM1, NLGN1, PLA2G2E, PROK1, SMOC1, SOD3, SPON1, SURF1, SVEP1, TFPI
Column: 43587_2024_Article_693.nxml-Table_1-Unnamed_1

Genes (15): ARL2, C1orf56, CTF1, GSTM1, HBQ1, IFIT2, IRF6, LRRN1, MSN, NDE1, NEFL, S100A13, TBCA, TMCC3, TP53I11
Column: 43587_2024_Article_693.nxml-Table_2-Unnamed_1

Genes (34): AGRP, ARL2, C1orf56, C7, CD109, CD2, CHGB, CHST12, CLEC2L, COL26A1, CTF1, ERAP1, FGL1, GCNT1, GH2, GSTM1, IFNA7, IGFBP2, LRRN1, MZT1, NDNF, NEFL, PI3, S100A13, SERPINE1, SHBG, SMOC1, SOD3, SPON1, STC1, TBCA, TIMP4, TP53, TP53I11
Column: 43587_2024_Article_693.nxml-Table_3-Model_1

Genes (17): ARL2, C1orf56, CTF1, GSTM1, HBQ1, IFIT2, IRF6, LOC102724197, LRRN1, MSN, NDE1, NEFL, S100A13, SHISAL2B, TBCA, TMCC3, TP53I11
Column: 43587_2024_693_MOESM1_ESM.pdf-1-APOE-ε4-dependent; 43587_2024_693_MOESM3_ESM.xlsx-Sup_table_14-Unnamed_1

Genes (298): A2M, ABRAXAS1, ACHE, ACP5, ADAM30, ADCYAP1, ADIPOQ, AGRP, AIFM1, ANAPC10, ANTKMT, APOL1, APOM, APP, ARB2A, ARHGAP1, ARHGDIA, ARL2, ASH1L, ASPN, ATF6, ATP1B2, BGN, BIRC2, BMP10, BMP4, BMX, BRD4, BTC, C17orf78, C1QTNF2, C1orf56, C5orf15, C7, CA11, CABLES2, CACNA2D3, CAMKK1, CAV3, CCDC134, CCL15, CCL5, CD109, CD2, CD300LF, CD4, CDH1, CDH7, CHGA, CHGB, CHL1, CHST12, CHST14, CHST3, CHST9, CLEC2L, CLEC4M, CLEC6A, CLEC7A, CMA1, CNTFR, CNTN1, CNTN4, COL26A1, COL9A1, COLEC12, CRAT, CRIM1, CRLF1, CRP, CRTAM, CRYAA, CSF3, CTF1, DCAF5, DCBLD2, DEFB110, DEFB115, DEFB129, DKK3, DLX3, DNASE1L2, DSG2, EDIL3, EHBP1, EID3, ENAH, ENG, ENPP5, EPOR, ETNK1, F13B, F5, FAM162A, FAS, FBLN1, FBLN5, FGF17, FGF22, FGL1, FLRT2, FLVCR1, FMOD, FMR1, FSTL1, GCNT1, GDF10, GET3, GH2, GHR, GPNMB, GRP, GSTM1, GUCA2B, GZMB, HBQ1, HEG1, HIF1A, HIKESHI, HPX, IBSP, IER3IP1, IFIT2, IFIT3, IFNA14, IFNA7, IFNGR2, IGDCC4, IGF1R, IGF2, IGFBP2, IGFBP3, IGLON5, IL13, IL17B, IL1R1, IL36B, IL4, IL6, IL6ST, IL7, IRF6, ISCU, ITIH3, KCNAB2, KCNE5, KCNJ11, KCNN1, KERA, KIAA0040, KLRK1, KREMEN1, KRT1, KRT20, LAT2, LCN2, LCORL, LEP, LETMD1, LGALS4, LIF, LIFR, LNX1, LOC102724197, LRPAP1, LRRN1, LTBP4, LYSMD4, MACO1, MAP4K3, MDM2, MFRP, MMP16, MMP2, MMP3, MMP9, MPIG6B, MRC1, MRPL52, MSN, MXRA8, MYC, MYL6B, MYOM2, MYSM1, MZT1, NAB2, NCAM1, NCAM2, NCR2, NDE1, NDNF, NEFL, NLGN1, NLRP4, NR1H4, NR4A1, NRP1, NT5C2, NTN1, NTRK3, OPALIN, P3H1, PAPPA2, PATE4, PAWR, PC, PCDHB10, PCDHGA10, PCDHGB2, PCNA, PDE3A, PDE5A, PDE7A, PI3, PIN1, PLA2G12B, PLA2G2C, PLA2G2E, PLA2G5, PLAU, POLR1C, POSTN, PPBP, PPID, PQBP1, PRDX4, PROK1, PSMA6, PSME1, PSME3, PTPRH, QKI, RAF1, RBL2, RBM22, RNASE4, RNF150, ROBO1, RSPO1, RSRP1, RXFP1, S100A13, SCARF2, SEMA6A, SERPINA4, SERPINE1, SERPINF2, SHBG, SHC4, SHISAL2B, SMOC1, SMPDL3A, SMR3B, SOD2, SOD3, SPON1, STC1, SURF1, SVEP1, SYT17, TAFA4, TAGLN, TARDBP, TBCA, TCN2, TEC, TFF1, TFPI, TFPI2, TFRC, TGFBI, THBS3, THTPA, TIMP4, TINAGL1, TMCC3, TMEM132A, TMEM132C, TMPRSS11A, TMPRSS15, TMUB2, TNFRSF11B, TNFRSF4, TOR1AIP1, TP53, TP53I11, TRABD2A, TSLP, TTC17, TWF1, TXLNA, TXNDC11, UNC13A, VAMP4, VWF, WFIKKN2, XCL1
Column: 43587_2024_693_MOESM3_ESM.xlsx-Sup_table_2-Unnamed_1

Genes (102): ACHE, ADAM30, ADIPOQ, AGRP, ANAPC10, APOM, ARL2, ASH1L, ATAD1, BIRC2, BRD4, C1GALT1C1, C1QTNF2, C1orf56, C7, CARTPT, CCDC134, CCL5, CD4, CD70, CLEC2L, CLEC6A, COL23A1, CRIM1, CRP, DEFB103B, DEFB129, DKK3, DLX3, EPOR, FAM162A, FAM209B, FAM20B, FMR1, GCNT1, GPNMB, GRP, GZMB, HEG1, HIKESHI, IBSP, IER3IP1, IGFBP2, IL1R1, IL7, ISCU, KCNAB2, KCNJ11, LAD1, LAT2, LCORL, LEMD1, LEP, LRRN1, LRRTM4, LTBP4, LYSMD4, MAP4K3, MAPT, MBTPS1, MPIG6B, MXRA8, MYC, NLGN1, NTN1, OSTN, PATE4, PCDHGA10, PCDHGC5, PDE5A, PIN1, PLA2G2C, PLA2G2E, POSTN, PQBP1, PROK1, PSMA6, PSME3, PYDC1, QKI, RAF1, RNF150, RSRP1, S100A13, SCARB2, SETMAR, SMOC1, SPON1, SVEP1, SYT17, TBCA, TEC, TFPI2, TMCC3, TMPRSS11A, TMPRSS15, TNFRSF14, TNFRSF4, TNFSF10, TXLNA, VAMP4, XDH
Column: 43587_2024_693_MOESM3_ESM.xlsx-Sup_table_3-Unnamed_1

Genes (21): ATAD1, C1GALT1C1, CARTPT, CD70, COL23A1, DEFB103B, FAM209B, FAM20B, LAD1, LEMD1, LRRTM4, MAPT, MBTPS1, OSTN, PCDHGC5, PYDC1, SCARB2, SETMAR, TNFRSF14, TNFSF10, XDH
Column: 43587_2024_693_MOESM3_ESM.xlsx-Sup_table_4-Supplementary_table_4

Genes (10): ARL2, CKAP4, CLEC3B, EHMT2, ERAP1, IRF6, LRRN1, S100A13, SPINK9, TBCA
Column: 43587_2024_693_MOESM3_ESM.xlsx-Sup_table_5-Unnamed_1; 43587_2024_693_MOESM3_ESM.xlsx-Sup_table_6-Unnamed_1

Genes (315): A2M, ABRAXAS1, ACHE, ACP5, ADAM30, ADCYAP1, ADIPOQ, AGRP, AIFM1, ANAPC10, ANTKMT, APOL1, APOM, APP, ARB2A, ARHGAP1, ARHGDIA, ARL2, ASH1L, ASPN, ATAD1, ATF6, ATP1B2, BGN, BIRC2, BMP4, BMX, BRD4, BTC, C17orf78, C1GALT1C1, C1QTNF2, C1orf56, C5orf15, C7, CA11, CABLES2, CACNA2D3, CARTPT, CAV3, CCDC134, CCL15, CCL5, CD109, CD2, CD300LF, CD4, CD70, CDH1, CDH7, CHGA, CHGB, CHL1, CHST12, CHST14, CHST3, CHST9, CKAP4, CLEC2L, CLEC3B, CLEC4M, CLEC6A, CMA1, CNTFR, CNTN1, CNTN4, COL23A1, COL26A1, COL9A1, COLEC12, CRAT, CRIM1, CRLF1, CRP, CRYAA, CSF3, CTF1, DCAF5, DCBLD2, DEFB103B, DEFB110, DEFB115, DEFB129, DKK3, DLX3, DNASE1L2, DSG2, EDIL3, EHBP1, EHMT2, EID3, ENAH, ENG, ENPP5, EPOR, ERAP1, ETNK1, F13B, F5, FAM162A, FAM209B, FAM20B, FAS, FBLN1, FBLN5, FGF17, FGF22, FGL1, FLRT2, FLVCR1, FMOD, FMR1, FSTL1, GCNT1, GDF10, GET3, GH2, GHR, GPNMB, GSTM1, GUCA2B, GZMB, HBQ1, HEG1, HIF1A, HIKESHI, HPX, IBSP, IER3IP1, IFIT2, IFIT3, IFNA14, IFNA7, IFNGR2, IGDCC4, IGF1R, IGFBP2, IGFBP3, IGLON5, IL13, IL17B, IL1R1, IL36B, IL4, IL6, IL6ST, IL7, IRF6, ISCU, ITIH3, KCNAB2, KCNE5, KCNJ11, KCNN1, KERA, KIAA0040, KLRK1, KREMEN1, KRT1, KRT20, LAD1, LAT2, LCN2, LCORL, LEMD1, LEP, LETMD1, LGALS4, LIF, LIFR, LNX1, LOC102724197, LRPAP1, LRRN1, LRRTM4, LTBP4, LYSMD4, MACO1, MAP4K3, MAPT, MBTPS1, MDM2, MFRP, MMP16, MMP2, MMP3, MMP9, MPIG6B, MRC1, MRPL52, MSN, MXRA8, MYC, MYL6B, MYOM2, MYSM1, MZT1, NAB2, NCAM1, NCAM2, NCR2, NDE1, NDNF, NEFL, NLGN1, NLRP4, NR1H4, NR4A1, NRP1, NT5C2, NTN1, NTRK3, OPALIN, OSTN, P3H1, PAPPA2, PATE4, PAWR, PC, PCDHB10, PCDHGA10, PCDHGB2, PCDHGC5, PCNA, PDE3A, PDE5A, PDE7A, PI3, PIN1, PLA2G12B, PLA2G2C, PLA2G2E, PLA2G5, PLAU, POLR1C, POSTN, PPID, PQBP1, PRDX4, PROK1, PSMA6, PSME1, PSME3, PTPRH, PYDC1, QKI, RAF1, RBL2, RBM22, RNASE4, RNF150, ROBO1, RSRP1, RXFP1, S100A13, SCARB2, SCARF2, SEMA6A, SERPINA4, SERPINE1, SERPINF2, SETMAR, SHBG, SHC4, SMOC1, SMPDL3A, SMR3B, SOD2, SOD3, SPINK9, SPON1, STC1, SURF1, SVEP1, SYT17, TAFA4, TAGLN, TARDBP, TBCA, TCN2, TEC, TFF1, TFPI, TFPI2, TFRC, TGFBI, THBS3, THTPA, TIMP4, TINAGL1, TMCC3, TMEM132A, TMEM132C, TMPRSS11A, TMPRSS15, TMUB2, TNFRSF11B, TNFRSF14, TNFRSF4, TNFSF10, TOR1AIP1, TP53, TP53I11, TRABD2A, TSLP, TTC17, TWF1, TXLNA, TXNDC11, UNC13A, VAMP4, VWF, WFIKKN2, XCL1, XDH
Column: 43587_2024_693_MOESM3_ESM.xlsx-Sup_table_10-Unnamed_2

Genes (248): ACTN1, ACTR1A, AHCTF1, AHI1, AJUBA, AKAP9, ALMS1, APP, ARL2, AURKA, AURKB, B9D2, BORA, BORCS6, BUB1, BUB1B, BUB3, C2CD3, CAVIN2, CCNB1, CCNB2, CCND2, CCP110, CD44, CD46, CDC20, CDC42, CDCA5, CDCA8, CDK1, CDK5RAP2, CENPA, CENPC, CENPE, CENPF, CENPH, CENPI, CENPK, CENPL, CENPM, CENPN, CENPO, CENPP, CENPQ, CENPS, CENPT, CENPU, CEP135, CEP152, CEP162, CEP192, CEP250, CEP290, CEP41, CEP43, CEP57, CEP63, CEP70, CEP76, CEP78, CEP89, CEP97, CETN2, CKAP5, CLASP1, CLASP2, CLIP1, CNTRL, CPAP, CSNK1D, CSNK1E, DCTN1, DCTN2, DCTN3, DIAPH2, DISC1, DNAJA2, DSN1, DYNC1H1, DYNC1I1, DYNC1I2, DYNLL1, EP300, ERCC6L, ESPL1, EZR, F13A1, FBF1, FGF1, FZD8, GNAT1, GRIN2D, GSTA1, GSTA4, GSTM1, GSTP1, H2AX, HAUS1, HAUS2, HAUS3, HAUS4, HAUS5, HAUS6, HAUS7, HAUS8, HMMR, HNRNPA1, HNRNPDL, HRAS, HSP90AA1, ICAM2, IFIT2, IFIT3, IL1A, IL6ST, INCENP, IQCB1, IRF6, ISG15, ITGB3BP, JAK1, JAK2, KIF18A, KIF24, KIF2A, KIF2B, KIF2C, KNL1, KNTC1, KRAS, LIFR, MAD2L1, MAP4K4, MAPRE1, MARK4, MGST3, MIS12, MKS1, MSN, NCF1, NDC80, NDE1, NDEL1, NEDD1, NEFL, NEK2, NHERF1, NPHP1, NPHP4, NRAS, NSL1, NUF2, NUP107, NUP133, NUP160, NUP37, NUP43, NUP85, NUP98, ODF2, OFD1, PAFAH1B1, PCNT, PDE6D, PDS5A, PDS5B, PF4, PFDN6, PLEK, PLK1, PLK4, PMF1, PPP1CC, PPP2R1A, PRKACA, PRKAR2B, RAB11A, RAB3IP, RAB8A, RAD21, RALA, RANBP2, RANGAP1, RASGRF2, RP2, RPGRIP1L, RPLP1, RPS27, SCLT1, SDCCAG8, SEC13, SEH1L, SELL, SFI1, SGO1, SGO2, SKA1, SKA2, SLA, SLC25A4, SMC1A, SNRNP70, SNRPA, SNRPA1, SNRPB2, SNRPC, SPC24, SPC25, SPDL1, SPN, SSNA1, STAG1, STAG2, SYT1, TAOK1, TBCA, TCP1, TCTN1, TCTN2, TCTN3, THBS1, TMEM67, TP53I11, TTBK2, TUBA1A, TUBA4A, TUBB, TUBB4A, TUBB4B, TUBG1, TUBG2, TUBGCP2, TUBGCP3, TUBGCP5, TUBGCP6, UBC, UBD, UTRN, VCAM1, WAPL, WLS, XPO1, YWHAE, YWHAG, ZNF365, ZW10, ZWILCH, ZWINT
Column: 43587_2024_693_MOESM3_ESM.xlsx-Sup_table_11-Unnamed_1

Genes (143): ACTN2, AKAP9, ARFGAP1, ARHGDIA, ARL2, ARL2BP, ATXN1, B9D1, BRCA1, BSND, CAMK2A, CAMK2B, CAMK2D, CC2D2A, CD93, CEP131, CEP164, CEP72, CEP83, CFAP36, CTF1, DLG4, GJA1, GRIA1, GRIA2, GRIA3, GRIA4, GRIN1, GRIN2A, GRIN2B, GRIN2C, GSTA3, GSTA5, GSTCD, GSTK1, GSTM1, GSTM2, GSTM3, GSTM4, GSTM5, GSTO1, GSTO2, GSTT2, GSTT2B, HNRNPA2B1, HNRNPD, HNRNPL, HSD17B10, HSD17B4, ICAM3, IFIT1, IFIT2, ILF2, ILF3, LBP, LRRK2, LRRN1, MAD1L1, MAP2, MAP3K5, MAPK1, MAPK3, MATR3, MDM2, MGST1, MGST2, MSN, MTMR2, MYO5A, MYO5C, NCF4, NDE1, NDEL1, NDN, NEFL, NF2, NINL, NUDC, PABPC1, PABPC4, PFDN4, PKN1, PPP1CC, PPP2CA, PPP2CB, PPP2R2C, PPP2R5D, PSEN1, RASGRF1, RCC2, RCN2, RDX, RPGR, RPIA, RPL31, RPS27A, S100A13, SCN10A, SELPLG, SMC3, SNRPB, SNRPD1, SNRPD2, SNRPD3, SNRPE, SNRPF, SOST, SPTAN1, STING1, SUMO1, SUMO3, SUMO4, SYK, TBCA, TBCD, TMCC3, TMEM216, TOE1, TPR, TPX2, TRIM15, TRIM2, TSC1, TUBB, TUBB1, TUBB2A, TUBB2B, TUBB3, TUBB4A, TUBB4B, TUBB6, TUBB8, TUBGCP4, UBA52, UBB, UBC, UNC119, VBP1, VIM, YBX1, YBX3, YWHAG, YWHAH
Column: 43587_2024_693_MOESM3_ESM.xlsx-Sup_table_11-Unnamed_5

Genes (17): APP, ARFGAP1, DLG4, GSTM1, GSTM3, GSTO1, GSTP1, IL6ST, ISG15, LBP, LIFR, MAPK3, PLEK, RPIA, SELL, SELPLG, VCAM1
Column: 43587_2024_693_MOESM3_ESM.xlsx-Sup_table_13-Unnamed_1

Genes (596): A2M, A4GALT, ABCC6, ABRAXAS1, ACHE, ACP5, ACTN2, ADAM30, ADAMTSL1, ADCYAP1, ADIPOQ, AGRP, AIFM1, AKR1B1, ALDH3A1, ALDOA, AMN, ANAPC10, ANAPC7, ANGPT2, ANGPTL4, ANGPTL7, ANOS1, ANXA2, ANXA6, APAF1, APOM, APP, ARB2A, ARHGAP1, ARL1, ARL2, ARSA, ARSK, ART3, ASH1L, ASPN, ATAD1, ATF6, ATF6B, ATP1B2, B3GALT1, B4GALT1, BATF3, BCAR3, BCL2L2, BDNF, BECN1, BGN, BIRC3, BMP10, BMP4, BMP6, BMX, BOC, BRD4, BSG, BTC, C11orf87, C14orf180, C17orf78, C1QL4, C1QTNF3, C1S, C1orf162, C22orf15, C3, C5orf15, C7, CA11, CABLES2, CACNA2D3, CADM1, CADM3, CAMKK1, CARTPT, CASP2, CCDC134, CCDC90B, CCL15, CCL24, CCL5, CCN5, CD109, CD1A, CD2, CD300A, CD300LF, CD38, CD3E, CD4, CD55, CD58, CD84, CDC25B, CDCP1, CDH1, CDH12, CDH7, CDKN2C, CDY1, CEACAM21, CEMIP2, CEP57, CERT1, CHGA, CHGB, CHL1, CHST12, CHST14, CHST15, CHST3, CHST9, CISD2, CKLF, CLEC1B, CLEC2D, CLEC2L, CLEC4M, CLEC7A, CLU, CNTFR, CNTN1, CNTN2, CNTN4, CNTN5, COL26A1, COL9A1, COLEC12, COLGALT2, COLQ, CPE, CPXM1, CRIM1, CRLF1, CROT, CRTAM, CRYAA, CRYGD, CSF3, CSRP2, CSRP3, CTCF, CTSK, CTSO, CUL4B, CX3CL1, CXCL1, CYP3A4, DAPK2, DCBLD2, DCLK3, DCN, DDR1, DDX46, DEFB108B, DEFB110, DEFB115, DEFB129, DKK3, DLK2, DLX3, DNAJC15, DNAJC30, DNASE1L2, DNER, DPP10, DPYSL3, DRAXIN, DSC2, DSG2, DYNLT3, EDF1, EDIL3, EFNA4, EFNA5, EHBP1, EIF4EBP2, EIF4G3, EMILIN3, ENAH, ENG, ENPP5, EPHA2, EPHA7, EPHB2, EPHB6, EPO, EPOR, EPYC, ERVV-1, ESRRA, ESS2, ETNK1, F13B, F5, FABP1, FABP6, FAM151A, FAM162A, FAM209B, FANCF, FANCL, FAS, FBLN1, FBLN5, FCN1, FGF12, FGF17, FKBP2, FLRT2, FLT3LG, FLVCR1, FMOD, FMR1, FSTL1, FSTL3, FXR1, GCNT1, GCNT2, GDF10, GDF15, GET3, GFRAL, GGA1, GH1, GH2, GHR, GHRL, GOLM2, GPA33, GPNMB, GPR26, GRAP2, GRN, GRP, GSTT2, GUCA2B, GZMB, HEG1, HIF1A, HIKESHI, HMG20A, HMOX2, HPX, HSD17B1, HTN3, HYAL1, IBSP, IER3IP1, IFIT3, IFNA14, IFNA7, IFNG, IFNGR2, IGDCC4, IGF1R, IGF2, IGFBP2, IGFBP3, IGFLR1, IGLON5, IGSF3, IGSF8, IL13, IL17B, IL17RB, IL18BP, IL18RAP, IL1A, IL1B, IL1R1, IL1R2, IL22RA1, IL36B, IL4, IL6, IL6ST, IL7, INA, INPP5E, ISCU, ISOC1, ITIH3, JTB, KCNAB2, KCNE5, KCNJ11, KEL, KERA, KIAA0040, KIAA2013, KIF23, KIR2DL4, KIR2DL5A, KIR3DL3, KIRREL2, KLRF1, KLRK1, KREMEN1, KRT20, KRT72, KRTAP2-4, LAIR1, LAIR2, LAT2, LCN2, LCORL, LEMD1, LEP, LGALS4, LGR5, LIF, LIFR, LILRB2, LNX1, LOXL2, LRPAP1, LRRC4B, LRRTM4, LTBP4, LY6G6D, LYPD3, LYSMD4, MACO1, MACROD1, MAN1C1, MAP4K1, MAP4K3, MAPKAPK5, MAPT, MASP1, MATK, MATN2, MBD4, MBTPS1, MDM2, MFAP1, MFRP, MGP, MID2, MINAR1, MLYCD, MMEL1, MMP12, MMP16, MMP2, MMP20, MMP3, MMP7, MMP9, MPIG6B, MRAP, MRC1, MRPL52, MTFR1, MXRA7, MXRA8, MYC, MYL6B, MYOM2, MZT1, NAALAD2, NAB2, NCAM1, NCAM2, NCR2, NDNF, NDUFAF8, NECTIN1, NELL2, NEO1, NFU1, NGRN, NHEJ1, NID2, NLGN1, NLRP4, NMB, NMU, NOTCH1, NPPB, NPPC, NPW, NR1D1, NR4A1, NR5A2, NRG2, NRP1, NRP2, NSG2, NT5C2, NTN1, NTRK3, NXF1, OAS1, OCIAD1, OLFML3, OOSP2, OPALIN, ORC6, OSTN, P2RX2, P3H1, P4HA1, PABPC3, PAFAH1B2, PARVA, PATE4, PC, PCDHB10, PCDHGA10, PCDHGA11, PCDHGB2, PCNA, PCOLCE2, PDE3A, PDE4D, PDE5A, PDE7A, PDGFA, PDGFRA, PES1, PGF, PGK1, PI3, PIN1, PLA2G2C, PLA2G2E, PLA2G5, PLAU, PLBD2, PLD5, PLS1, PLXDC1, PLXDC2, PLXNB2, POLR1C, POLR3F, POMC, POSTN, POU2F1, PPARA, PPBP, PPIA, PPIL1, PQBP1, PRDX1, PRDX4, PRDX5, PRKCSH, PRNP, PROC, PROK1, PRSS22, PSMA6, PSMD1, PSME1, PSME3, PTEN, PTK2, PTPN11, PTPRH, PTPRR, PTPRS, PVRIG, PYY, QKI, QRFP, RAF1, RAG1, RAP1GDS1, RBL2, REG1B, REG4, RELT, RETSAT, RFNG, RNASE4, RNASE7, RNF148, RNF150, RNF215, RNF34, ROBO1, RRAGC, RSPO1, RSPO2, RSRP1, RXFP1, SCARB2, SCARF2, SCG2, SCGB3A1, SEC61B, SELL, SEMA6A, SERPINA3, SERPINA4, SERPINE1, SERPINF2, SETD2, SETMAR, SGK3, SHBG, SHC4, SLITRK1, SMARCC1, SMDT1, SMOC1, SMPDL3A, SMR3B, SNAPIN, SNORC, SOD3, SPACA3, SPARC, SPARCL1, SPON1, SPTLC1, SRL, SSU72, ST8SIA3, STAP1, STAT3, STC1, STOX1, STX2, SURF1, SUSD1, SVEP1, SYNCRIP, SYT17, TAC4, TAFA4, TAGLN, TARDBP, TCN2, TDP1, TEC, TFF1, TFPI, TFPI2, TFRC, TGFB1, TGFBI, TGFBR3, THBS2, THBS3, THPO, THTPA, TIMM21, TIMP4, TINAGL1, TMCO5A, TMEM132A, TMPRSS11A, TMPRSS15, TMUB2, TNFAIP3, TNFAIP8, TNFRSF10B, TNFRSF11B, TNFRSF14, TNFRSF21, TNFRSF4, TNKS, TNS2, TOR1AIP1, TP53, TPST1, TRABD2A, TRAPPC5, TRAT1, TSLP, TTC17, TXN, UFC1, ULBP3, UNC13A, UNC45A, USB1, UXS1, VAMP4, VARS1, VIT, VPS29, VPS4A, WFDC10A, WFDC13, WFDC2, WFIKKN2, XCL1, ZNF10, ZNF75D, ZNRF4
Column: 43587_2024_693_MOESM3_ESM.xlsx-Sup_table_15-Unnamed_2

Genes (106): ACHE, ACP5, ADIPOQ, AGRP, APOL1, APOM, APP, ARHGAP1, ASPN, ATP1B2, C1orf56, C7, CA11, CACNA2D3, CCL15, CCL5, CD109, CDH1, CHGA, CHL1, CHST12, CHST9, CLEC3B, CLEC6A, CNTFR, CNTN1, CNTN4, COL23A1, CRLF1, CRP, DCBLD2, DKK3, DSG2, ENG, ENPP5, ERAP1, F13B, F5, FAM20B, FAS, FBLN1, FGL1, FLRT2, FMOD, FSTL1, GHR, GPNMB, GSTM1, GUCA2B, GZMB, HPX, IBSP, IGDCC4, IGFBP3, IGLON5, IL1R1, IL6ST, ITIH3, KREMEN1, LGALS4, LIFR, LRPAP1, LRRTM4, MMP2, MMP3, MMP9, MRC1, NCAM1, NCAM2, NLGN1, NRP1, NTN1, NTRK3, PATE4, PI3, PLA2G12B, PLA2G5, PLAU, POSTN, PPID, RNASE4, ROBO1, SCARF2, SEMA6A, SERPINA4, SERPINE1, SERPINF2, SHBG, SMOC1, SMPDL3A, SOD3, SPON1, STC1, SVEP1, TAGLN, TCN2, TFF1, TGFBI, THBS3, TIMP4, TINAGL1, TMEM132A, TMEM132C, TNFRSF11B, VWF, WFIKKN2
Column: 43587_2024_693_MOESM3_ESM.xlsx-Sup_table_17-Unnamed_1

Genes (14): ACHE, APP, CHGA, CHST12, HPX, IBSP, IGLON5, IL6ST, LGALS4, PPID, SOD3, TINAGL1, TNFRSF11B, WFIKKN2
Column: 43587_2024_693_MOESM3_ESM.xlsx-Sup_table_18-Unnamed_1

Genes (24): ARL2, BIRC2, C1orf56, CHGB, CRP, CTF1, ERAP1, GHR, GSTM1, HPX, IGFBP2, IRF6, ITIH3, LEP, LRRN1, MSN, NEFL, PSME1, S100A13, SMOC1, TBCA, TINAGL1, TP53, WFIKKN2
Column: 43587_2024_693_MOESM3_ESM.xlsx-Sup_table_19-Unnamed_1

Genes (97): A2M, ACHE, ACP5, ADCYAP1, AIFM1, APOM, APP, ARHGAP1, ARHGDIA, ATAD1, ATF6, ATP1B2, BGN, BIRC2, BRD4, C7, CACNA2D3, CCDC134, CCL15, CD109, CHGA, CHGB, CKAP4, CLEC2L, CLEC3B, CNTN1, CRIM1, CTF1, DKK3, DNASE1L2, EID3, ENPP5, F5, FAM162A, FAS, FBLN1, FBLN5, FLRT2, FMR1, GPNMB, HBQ1, HPX, IFIT3, IFNGR2, IGDCC4, IGFBP2, IL17B, IRF6, ISCU, ITIH3, KCNE5, KCNN1, LEP, LETMD1, LRRN1, LRRTM4, MAP4K3, MAPT, MMP16, MRC1, MSN, NCAM1, NCAM2, NEFL, NTN1, PAWR, PCDHB10, PCDHGA10, PCDHGC5, PCNA, PI3, PIN1, PLA2G2E, POSTN, PPBP, PPID, PRDX4, PSMA6, PSME1, PSME3, RBM22, RNASE4, S100A13, SERPINE1, SMOC1, SMPDL3A, SPON1, TAGLN, TBCA, TFPI, THTPA, TMEM132A, TNFRSF11B, TP53I11, TWF1, UNC13A, VWF
Column: 43587_2024_693_MOESM3_ESM.xlsx-Sup_table_21-Unnamed_1

Paper: PMC11485263
